Paper: PMC2262135
Source: Rummagene, which extracts columns of genes from supplementary tables. Genes are given as human symbols even where the study used another organism, and not in the table's order.

Column: pone.0001783.s001.doc-0-Human_mRNA
Caption: primers. PCR was performed with gene-specific primers (500 nM) designed in-house (See Supplementary Information, **Table S1**)  Oligonucleotide primer sequences used for standard and quantitative PCR in this study. All primers were designed and tested by the authors unless otherwise indicated in Table S1. Primers produced PCR products migrating as single bands of the expected molecular size on agarose gel electrophoresis. PCR products were purified and sequenced to confirm product identity.(0.09 MB DOC)  Click here for additional data file
Genes (22): CACNA1B MAP2 CACNB2 ISL1 PCSK1 ACTB CACNB3 CACNB4 SST CACNA1D CACNA1F AFP KCNJ11 SLC2A2 GCG SLC2A1 CACNB1 GCK CACNA1E INS SOX2 CACNA1S
